Paper: PMC5874179
Gene lists read by software from the paper's tables and supplementary files (Rummagene). Names were converted to human gene symbols, whatever the organism studied; row order is not kept.

Column: v1.xml-Table_1-Target_gene
Genes (6): ACAN, NGF, VEGFA, PTGS2, GAPDH, IL6
